Paper: PMC3525759
Source: Rummagene, which extracts columns of genes from supplementary tables. Genes are given as human symbols even where the study used another organism, and not in the table's order.

Column: v1.xml-Table_1-Gene_Symbol
Genes (20): VGLL1, SFXN1, IGF2BP3, MMP3, REG4, SPINK4, KRT20, CDH17, HAS3, SLC6A3, UPK2, NTS, CLCA2, KRT81, CST1, KRT23, REG3A, SNX31, IQGAP3, CD70
